Paper: PMC13772447
Source: Rummagene, which extracts columns of genes from supplementary tables. Genes are given as human symbols even where the study used another organism, and not in the table's order.

Column: 12974_2026_4009_MOESM4_ESM.docx-0-Gene; 12974_2026_4009_MOESM5_ESM.docx-0-Target
Genes (7): CCR1, CCL4, GAPDH, CXCL10, C3, CCR5, CCL3

Column: 12974_2026_4009_MOESM5_ESM.docx-1-Target
Genes (6): CCR5, CCL3, CCL4, C3, CXCL10, CCR1

Column: 12974_2026_4009_MOESM5_ESM.docx-2-Target
Genes (5): CCL3, C3, CCL4, CCR5, CXCL10
